Gene lists read by software from the paper's tables and supplementary files (Rummagene). Names were converted to human gene symbols, whatever the organism studied; row order is not kept.

Genes (14): TOP2A RFC3 MCM2 CDC45 RFC4 TK1 PCNA CDC6 RRM2 ATXN3 POLA2 CDC7 MCM3 MCM6
Column: 1471-2105-14-94.nxml--SCA1
Caption: examined a limited ordered comparison of the SBT, SCA1, and SCA3 phenotypes for the **5**  Estimated networks for the SCA1 and SCA3 phenotypesPCNATOP2AMCM3MCM6MCM2TK1CDC6RFC4CDC45LRFC3POLA2CDC7RRM2SCA3

Paper: PMC3621801
